Source: Rummagene, which extracts columns of genes from supplementary tables. Genes are given as human symbols even where the study used another organism, and not in the table's order.

Genes (8): P2RY1, P2RY11, P2RY12, P2RY13, P2RY14, P2RY2, P2RY4, P2RY6
Column: v1.xml-Table_1-Receptor

Paper: PMC3085344
